Paper: PMC8607722 (part 19 of 20)
Source: Rummagene, which extracts columns of genes from supplementary tables. Genes are given as human symbols even where the study used another organism, and not in the table's order.

Column: 40246_2021_368_MOESM3_ESM.xlsx-DE-VISP-Unnamed_16
Caption: We have used single-cell RNAseq data from **3**  Additional file 3. Supplementary Tables - 4, 10, 13, 14, 17, 18, 19
Genes (2409): A2M, AAAS, AACS, AASDHPPT, ABAT, ABCA10, ABCA2, ABCA3, ABCA5, ABCA6, ABCA9, ABCB6, ABCB9, ABCC8, ABCF2, ABCF3, ABI2, ABITRAM, ABL2, ABLIM1, ABLIM2, ACACA, ACAP3, ACAT1, ACOT7, ACSL4, ACSL6, ACTL6B, ACTN1, ACTN2, ACTR2, ACTR6, ACVR1B, ACVR2A, ACYP2, ADAM11, ADAM22, ADAM23, ADAM28, ADAP2, ADARB1, ADCY1, ADCY2, ADCYAP1R1, ADD2, ADD3, ADGRA1, ADGRB1, ADGRB2, ADGRB3, ADGRG1, ADGRL1, ADGRL2, ADGRL3, ADSS2, AFDN, AFF3, AFF4, AGAP1, AGAP2, AGBL4, AGFG1, AGGF1, AGL, AGPAT4, AGTPBP1, AHCYL1, AHI1, AIF1, AIFM3, AJAP1, AK5, AKAP1, AKAP11, AKAP12, AKAP5, AKAP6, AKAP8L, AKT3, AKTIP, ALDH5A1, ALDOA, ALDOC, ALS2, AMER2, AMIGO1, AMPH, AMZ2, ANAPC11, ANK2, ANK3, ANKIB1, ANKRD18B, ANKRD24, ANKRD26, ANKRD28, ANKRD29, ANKRD33B, ANKRD36B, ANKRD36C, ANKS1B, ANKS6, ANO5, ANXA6, ANXA7, AOPEP, AP2M1, AP2S1, AP3B2, AP3M2, AP3S1, AP4S1, APBA2, APBB1, APBB1IP, APBB2, APC, APC2, APLP1, APLP2, APOL2, APP, ARAP2, ARCN1, ARF3, ARF4, ARF5, ARFGAP1, ARFGEF2, ARFGEF3, ARHGAP10, ARHGAP24, ARHGAP32, ARHGAP44, ARHGAP5, ARHGEF12, ARHGEF17, ARHGEF3, ARHGEF4, ARHGEF7, ARK2C, ARL1, ARL14EP, ARL2BP, ARL3, ARL4C, ARL4D, ARL6, ARL6IP1, ARL8B, ARLN, ARMC9, ARMCX4, ARNT2, ARPC5L, ARPP19, ARPP21, ART3, ASAP1, ASAP2, ASNS, ASNSD1, ASPH, ASPNAT, ASRGL1, ASTN2, ASXL3, ATAD2, ATG16L1, ATG2B, ATL1, ATMIN, ATOSA, ATOX1, ATP1A1, ATP1A3, ATP1B1, ATP1B3, ATP2A2, ATP2B1, ATP2B2, ATP2B3, ATP2B4, ATP5F1A, ATP5F1B, ATP5ME, ATP5MF, ATP5MG, ATP5MJ, ATP5MK, ATP5PB, ATP5PD, ATP5PO, ATP6AP1, ATP6AP2, ATP6V0A1, ATP6V0C, ATP6V0D1, ATP6V0E2, ATP6V1A, ATP6V1B2, ATP6V1C1, ATP6V1D, ATP6V1E1, ATP6V1F, ATP6V1G1, ATP6V1G2, ATP6V1H, ATP8A1, ATP8A2, ATP9A, ATRNL1, ATXN1, ATXN10, AUH, AUTS2, AVL9, AZI2, B2M, B3GALNT1, B3GALNT2, B3GALT2, B3GAT1, B3GLCT, B4GALNT1, B4GALNT4, B4GALT6, B4GAT1, BAALC, BACE1, BAG4, BAIAP2, BASP1, BBLN, BBS1, BBS2, BBS7, BCAN, BCAP29, BCAS2, BCL11A, BDH1, BEND5, BEND6, BEX1, BEX2, BEX3, BEX4, BEX5, BHLHE41, BICD1, BICDL1, BICRAL, BIN2, BIVM, BKGD, BLCAP, BLNK, BLOC1S6, BLTP1, BLTP3B, BLZF1, BMAL1, BMERB1, BMPR2, BNIP3, BOLA3, BPNT2, BRAF, BRCC3, BRINP1, BRINP2, BRSK2, BRWD1, BSG, BSN, BTBD10, BTBD3, BTBD8, BTBD9, BTF3, BTF3L4, BTRC, BUD23, BZW2, C11orf87, C12orf76, C14orf132, C17orf75, C1QBP, C1QTNF4, C1orf115, C1orf21, C2orf69, C2orf72, C2orf80, C3, CA11, CABP1, CACNA1B, CACNA1C, CACNA1E, CACNA1I, CACNA2D1, CACNA2D3, CACNB1, CACNB2, CACNB3, CACNG3, CACNG8, CACYBP, CADM1, CADM2, CADM3, CADPS, CADPS2, CALCOCO1, CALD1, CALM1, CALM2, CALN1, CALY, CAMK1, CAMK1D, CAMK2A, CAMK2B, CAMK2G, CAMK2N1, CAMK4, CAMKK2, CAMKV, CAMLG, CAMSAP2, CAMTA1, CAP2, CAPN2, CAPNS1, CAPRIN1, CAPS2, CARNMT1, CAST, CBLN4, CC2D1A, CCDC144A, CCDC146, CCDC181, CCDC184, CCDC186, CCDC191, CCDC28A, CCDC34, CCDC82, CCDC93, CCK, CCNC, CCNDBP1, CCNG2, CCNI, CCP110, CCPG1, CCSAP, CCSER1, CCSER2, CCT2, CD160, CD200, CD47, CD53, CD59, CD74, CD99L2, CDC123, CDC14B, CDC25B, CDC40, CDC42BPA, CDC42EP3, CDC50A, CDC7, CDH10, CDH12, CDH13, CDH18, CDH2, CDH6, CDH7, CDH8, CDH9, CDIP1, CDK13, CDK14, CDK17, CDK5, CDK5R1, CDKL2, CDKL5, CDKN2D, CDS1, CDS2, CDYL2, CELF4, CELF5, CELSR2, CEMIP, CEND1, CENPV, CEP112, CEP126, CEP15, CEP164, CEP290, CEP41, CEP57, CEP85L, CEP97, CERS5, CERS6, CES4A, CFAP20, CFAP221, CFAP298, CFAP69, CFL1, CHCHD2, CHD5, CHD6, CHGA, CHGB, CHL1, CHM, CHML, CHMP4B, CHMP5, CHN1, CHORDC1, CHRD, CHRM3, CIBAR1, CISD1, CISD2, CIT, CKAP5, CKB, CKMT1A, CKMT1B, CLASP1, CLASP2, CLCN3, CLCN4, CLDN12, CLDND1, CLEC7A, CLIP1, CLIP3, CLIP4, CLOCK, CLSTN1, CLTB, CLU, CLVS2, CMAS, CMPK1, CMTM4, CMYA5, CNIH1, CNKSR2, CNNM1, CNOT7, CNR1, CNTN1, CNTN2, CNTN3, CNTN4, CNTN5, CNTNAP1, CNTNAP2, CNTNAP4, CNTNAP5, COA3, COA8, COBL, COG2, COL6A1, COLGALT2, COPRS, COPS3, COPS4, COPS9, COQ9, CORO2B, CORO6, COX16, COX4I1, COX5A, COX7A1, COX7A2, COX7C, COXFA4, CPD, CPE, CPEB1, CPEB2, CPEB3, CPEB4, CPLANE1, CPLX1, CPLX2, CPNE3, CPNE4, CPNE6, CPNE8, CPNE9, CPT1C, CREG2, CRELD1, CRELD2, CRIP2, CRIPT, CRTAC1, CRY2, CRYAB, CRYM, CSF1R, CSF3R, CSMD1, CSMD2, CSMD3, CSPP1, CSRNP2, CSRNP3, CST3, CSTF3, CTNNA1, CTNNA2, CTNNAL1, CTNND2, CTPS1, CTSA, CTTN, CUTA, CUX1, CUX2, CX3CL1, CX3CR1, CXADR, CXXC4, CXXC5, CYB561, CYB5B, CYBA, CYCS, CYFIP1, CYFIP2, CYP4X1, CYSTM1, DAPK1, DCAF6, DCBLD2, DCLK1, DCLK2, DCTN1, DCTN3, DCUN1D2, DCUN1D4, DCUN1D5, DDAH1, DDB1, DDHD1, DDX1, DDX24, DDX25, DDX50, DENND5B, DGKB, DGKE, DGKH, DGKI, DHCR24, DHPS, DHX40, DICER1, DIP2C, DIPK1A, DIPK1B, DIRAS2, DIXDC1, DKK3, DLD, DLG1, DLG2, DLG3, DLG5, DLGAP1, DLGAP2, DMAP1, DMD, DMPK, DMTN, DNAAF11, DNAH7, DNAJA1, DNAJA2, DNAJB1, DNAJB14, DNAJB4, DNAJB9, DNAJC12, DNAJC18, DNAJC19, DNAJC21, DNAJC5, DNAJC6, DNAL1, DNM1, DNM1L, DNM3, DOCK3, DOCK7, DOCK8, DOCK9, DOP1A, DPP10, DPP4, DPP6, DPY19L1, DPY19L2, DPY30, DPYSL2, DRC11, DRG1, DRP2, DSCAML1, DST, DSTN, DSTYK, DTNA, DTX3, DYNC1H1, DYNC1I1, DYNC1I2, DYNC1LI2, DYNC2H1, DYNC2I1, DYNC2LI1, DYNLL1, DYNLRB1, DYNLT3, DZANK1, DZIP1, DZIP3, EBAG9, ECHS1, ECPAS, EDC4, EDIL3, EEF1A2, EFCAB7, EFHC1, EFNA5, EFR3A, EFR3B, EGR1, EHD3, EIF1B, EIF2S1, EIF4A2, EIF4B, EIF4E3, EIF4G2, EIF5A2, ELAPOR1, ELAPOR2, ELAVL2, ELAVL3, ELAVL4, ELMOD1, ELOVL4, EMC3, EMC4, EMC9, EML6, ENAH, ENC1, ENDOD1, ENO2, ENOPH1, ENPP4, ENPP5, ENTPD3, EPB41L1, EPB41L3, EPB41L4B, EPDR1, EPHA4, EPHA5, EPHA7, EPHB6, EPHX4, EPS15, ERC1, ERC2, ERG28, ERI3, ERICH3, ERLEC1, ERO1B, ESCO1, ESRRG, ESYT2, ETF1, EXD2, EXTL1, EXTL2, FAAH, FABP3, FAHD2B, FAIM2, FAM135B, FAM13C, FAM161A, FAM168B, FAM169A, FAM171A1, FAM171B, FAM174A, FAM184A, FAM193A, FAM199X, FAM204A, FAM20B, FAM216A, FAM217B, FAM234B, FAM241B, FAM3C, FAM81A, FAM8A1, FANCL, FAR1, FAR2, FARSA, FAT3, FAXC, FBN1, FBXL16, FBXL17, FBXL2, FBXL5, FBXO16, FBXO21, FBXO3, FBXO31, FBXO32, FBXO44, FBXO9, FBXW2, FBXW7, FCGRT, FDX2, FEM1B, FEZ1, FGD2, FGF12, FGF13, FGF14, FGF9, FHL1, FIBP, FIS1, FLNB, FLRT2, FLRT3, FMN2, FMR1, FNDC3A, FNDC4, FNDC5, FOCAD, FOXG1, FOXK2, FOXP1, FRAS1, FRMPD4, FRRS1L, FRY, FRYL, FSD1, FSD1L, FSIP1, FSTL1, FSTL5, FTH1, FTO, FUBP3, FUT8, FUT9, FXR1, FXYD6, FXYD7, FYB1, FYN, FYTTD1, FZD3, G3BP2, GABARAPL1, GABARAPL2, GABBR1, GABBR2, GABRA1, GABRA2, GABRA4, GABRA5, GABRB1, GABRB2, GABRB3, GABRD, GABRG2, GABRG3, GAL3ST4, GALK2, GALNT11, GALNT17, GALNT9, GAP43, GAPDH, GAS2, GAS7, GCFC2, GDA, GDAP1, GDAP1L1, GDE1, GDI1, GDPD1, GET1, GFM1, GFOD1, GFPT2, GFRA2, GGPS1, GHITM, GK5, GLCCI1, GLG1, GLMN, GLRB, GLRX5, GLS, GLS2, GMFB, GNAI1, GNAL, GNAO1, GNAZ, GNB1, GNB5, GNG3, GNL1, GNPDA2, GOLGA7B, GOLGA8A, GOLGA8B, GOLIM4, GOLM2, GOLT1B, GOT1, GOT2, GPALPP1, GPATCH8, GPC1, GPHN, GPI, GPLD1, GPM6A, GPM6B, GPR12, GPR155, GPR158, GPR162, GPR180, GPR21, GPR22, GPR34, GPRASP1, GPX4, GRAMD1B, GRAMD2B, GRB10, GRIA1, GRIA2, GRIA3, GRIA4, GRIK2, GRIN1, GRIN2A, GRIN2B, GRM3, GRM5, GRM7, GSK3B, GSTA4, GTF2A1, GTF2A2, GTF3A, GTF3C1, GUCY1A2, GUCY1B1, GUK1, H2AZ1, HABP4, HACD3, HACL1, HAGH, HAPLN4, HARS1, HCFC2, HCN1, HDAC4, HDDC2, HDGFL3, HECTD1, HECTD4, HECW1, HECW2, HERC1, HID1, HIGD1A, HIP1R, HIPK3, HIVEP1, HIVEP2, HLA-B, HLA-DPA1, HLA-DRA, HLA-DRB1, HLA-DRB5, HLA-E, HMCES, HMGCR, HMOX2, HNRNPUL2, HOMER1, HOOK1, HOOK3, HOPX, HPCAL4, HPF1, HPRT1, HS2ST1, HS6ST3, HSD17B12, HSDL1, HSF4, HSP90AA1, HSP90AB1, HSPA12A, HSPA13, HSPA4, HSPA4L, HSPA8, HSPA9, HSPH1, HTATSF1, HTR1F, HTR2A, HYLS1, ICA1, ICA1L, IDE, IDH3A, IDH3B, IDS, IER3IP1, IFI16, IFNGR1, IFT122, IFT22, IFT38, IFT46, IFT57, IFT80, IGSF8, IGSF9B, IL18, IL1RAPL1, ILDR2, IMPA1, INA, INF2, ING5, INPP1, INPP4B, INPP5A, INPP5D, INPP5F, INTS3, INTS8, INTU, IPO5, IPO7, IQCK, IQGAP1, IQSEC1, IQSEC3, ISCA1, ISCU, ITFG1, ITGA11, ITGAX, ITGB1BP1, ITM2A, ITPK1, ITPR1, ITPR2, ITSN1, JAKMIP1, JAKMIP2, JAKMIP3, JARID2, JCAD, JKAMP, JMY, JOSD1, JPH3, KALRN, KAT6B, KAT7, KAT8, KATNAL1, KAZN, KBTBD11, KBTBD3, KBTBD6, KCNA1, KCNA2, KCNA6, KCNAB2, KCNAB3, KCNB1, KCNC1, KCNC2, KCNH1, KCNH3, KCNIP2, KCNIP4, KCNJ3, KCNJ6, KCNJ9, KCNK1, KCNMA1, KCNMB4, KCNQ2, KCNQ5, KCNT1, KCNT2, KCNV1, KCTD1, KCTD16, KCTD3, KDM5B, KDSR, KGD4, KHDRBS2, KIAA0319, KIAA0513, KIAA0825, KIAA0930, KIAA1217, KIAA1549, KIAA1549L, KIAA1671, KIF1A, KIF1B, KIF21A, KIF3A, KIF3B, KIF3C, KIF5C, KIFAP3, KIFBP, KLC1, KLF12, KLF9, KLHDC3, KLHL11, KLHL2, KLHL3, KLHL32, KLHL42, KLHL7, KLHL8, KMT2A, KRT222, KSR2, LAMA4, LAMTOR5, LANCL1, LAPTM4B, LAPTM5, LARGE1, LARP1B, LARP6, LCA5, LCMT1, LDB2, LDHA, LDHB, LDOC1, LEMD3, LGI1, LGI3, LGI4, LHFPL4, LHFPL6, LIFR, LIG4, LIMCH1, LIN7A, LIN7C, LINGO1, LINGO2, LMBRD2, LMLN, LMO3, LMO4, LMO7, LMTK2, LONRF2, LPAR6, LPCAT4, LPGAT1, LPIN1, LRATD1, LRBA, LRCH3, LRFN5, LRP11, LRP1B, LRP2BP, LRP8, LRPAP1, LRRC40, LRRC49, LRRC4C, LRRC7, LRRC8B, LRRFIP2, LRRK2, LRRN3, LRRTM1, LRRTM2, LRRTM3, LRRTM4, LSAMP, LSM10, LTC4S, LUC7L, LY6E, LYNX1, LYSMD4, LZTFL1, LZTS3, MACIR, MADD, MAF, MAGED1, MAGEE1, MAGI1, MAGI2, MAGI3, MAL2, MAN1A2, MAN2A2, MANSC1, MAP1A, MAP1B, MAP1LC3A, MAP1LC3B, MAP2, MAP2K1, MAP2K4, MAP3K13, MAP3K9, MAP6, MAP7, MAP7D2, MAP9, MAPK10, MAPK14, MAPK6, MAPK8, MAPK9, MAPRE2, MAPT, MARK1, MARK3, MAST1, MAST4, MAT2B, MATCAP1, MATR3, MBNL2, MBOAT2, MCF2, MCTP1, MCUR1, MDGA2, MDH1, MDH2, MDN1, ME1, ME3, MEA1, MED10, MED13, MED23, MEF2A, MEGF9, MEIS2, METAP1, METAP2, MFAP3L, MFN1, MGAT4C, MGST3, MICAL2, MICAL3, MICU1, MICU2, MICU3, MILR1, MINDY3, MIPOL1, MIS18BP1, MKNK1, MLF2, MLH3, MLIP, MLLT11, MLLT3, MMP16, MNAT1, MNS1, MOAP1, MOK, MORF4L1, MORF4L2, MORN4, MOSMO, MPC1, MPDZ, MPHOSPH6, MPPED1, MPPED2, MPRIP, MRAP2, MRAS, MRFAP1L1, MRPL21, MRPL32, MRPL33, MRPL34, MRPL47, MRPL48, MRPL55, MRTFB, MSMO1, MSRA, MT-ND4, MT3, MTBP, MTCL1, MTCL3, MTMR1, MTMR4, MTMR6, MTMR7, MTMR9, MTR, MTREX, MTRR, MTUS2, MTX3, MXI1, MXRA7, MYG1, MYH10, MYL6B, MYO5A, MYO6, MYO9A, MYRIP, MYT1L, MZT1, MZT2B, N4BP2L1, NAA50, NAALAD2, NAB1, NAE1, NALCN, NALF1, NAMPT, NAP1L2, NAP1L3, NAP1L5, NAPA, NAPB, NAPEPLD, NAPG, NARS1, NAT10, NAV1, NBAS, NBEA, NCALD, NCAM1, NCAM2, NCAN, NCDN, NCEH1, NCKAP1, NCKIPSD, NCR3LG1, NCS1, NDFIP1, NDFIP2, NDN, NDRG3, NDRG4, NDST3, NDUFA12, NDUFA13, NDUFA5, NDUFA6, NDUFA8, NDUFA9, NDUFAF2, NDUFAF4, NDUFB10, NDUFB2, NDUFB4, NDUFB5, NDUFB6, NDUFB7, NDUFB8, NDUFC1, NDUFS1, NDUFS4, NDUFV2, NEBL, NECAB1, NECAB3, NECAP1, NEDD4L, NEFH, NEFL, NEFM, NEGR1, NEK1, NEK11, NELFE, NELL2, NENF, NETO1, NETO2, NEUROD6, NEXMIF, NFASC, NFAT5, NFIB, NFIX, NFXL1, NGEF, NGRN, NHP2, NIN, NIPA1, NIPAL2, NIPAL3, NISCH, NKAPD1, NKRF, NLGN1, NLGN4X, NLK, NME5, NMNAT2, NMT2, NNAT, NNT, NOL4, NOP56, NOP58, NOVA1, NPAS2, NPDC1, NPIPA1, NPTN, NPTX1, NPTX2, NQO2, NR1D2, NR2F1, NR3C1, NR4A1, NRBP1, NRBP2, NRCAM, NREP, NRGN, NRIP3, NRSN1, NRSN2, NRXN1, NRXN2, NRXN3, NSA2, NSD2, NSD3, NSF, NSG1, NSG2, NT5C3A, NT5DC1, NTM, NTNG1, NTRK2, NTRK3, NUCB2, NUCKS1, NUP54, NUP58, NYAP2, OCIAD1, OCIAD2, OGDHL, OLA1, OLFM1, OLFM3, OMG, OPCML, OPTN, ORC3, ORC4, ORC5, OSBP2, OSBPL10, OSBPL1A, OSBPL3, OSBPL6, OSBPL8, OXCT1, OXR1, P2RY12, P2RY13, P4HTM, PACSIN1, PAK3, PALD1, PALM, PALM2AKAP2, PAM, PAPSS1, PARM1, PARP2, PARP6, PATJ, PBX1, PCBP4, PCDH10, PCDH11X, PCDH11Y, PCDH17, PCDH7, PCDH9, PCLO, PCMTD1, PCNP, PCP4, PCSK1, PCSK2, PCYOX1, PDCD2, PDCD6, PDCD7, PDE10A, PDE1A, PDE2A, PDE4D, PDE4DIP, PDE7B, PDE8B, PDGFRB, PDHB, PDHX, PDIA2, PDP1, PDS5B, PDXK, PDXP, PEA15, PEBP1, PEG10, PEG3, PEX11B, PEX3, PEX5, PEX5L, PFDN2, PFKM, PFKP, PFN2, PGAM1, PGAP1, PGAP4, PGBD1, PGBD5, PGK1, PGM2L1, PGP, PGRMC1, PGRMC2, PHACTR1, PHACTR2, PHACTR3, PHLDB2, PHLPP2, PHTF1, PHYHIP, PHYHIPL, PIANP, PIGK, PIGZ, PIK3CB, PIK3R1, PIK3R3, PIKFYVE, PIN1, PIP4K2C, PIP4P2, PITHD1, PITPNC1, PITRM1, PJA2, PKD1, PKIG, PKM, PKNOX2, PKP4, PLAGL1, PLCB1, PLCB2, PLCB4, PLD3, PLEKHA5, PLEKHA6, PLEKHB2, PLK2, PLPBP, PLPPR4, PLXDC2, PLXNA2, PLXNA4, PLXNC1, PMM1, PNMA1, PNMA2, PNMA3, PNMA8A, PNMA8B, PNPLA8, POGK, POLR2K, POLR3F, POM121C, POMGNT1, POP7, POU6F1, POU6F2, PPA1, PPARGC1A, PPFIA2, PPFIA4, PPFIBP1, PPIA, PPL, PPM1A, PPM1E, PPM1G, PPM1H, PPM1L, PPP1CB, PPP1CC, PPP1R12B, PPP1R16B, PPP1R9A, PPP2CB, PPP2R1A, PPP2R2B, PPP2R2C, PPP2R5C, PPP3CA, PPP3CB, PPP3CC, PPP3R1, PPP4R1, PPP4R3B, PPTC7, PRCP, PRDM8, PRDX1, PRDX2, PRDX3, PRDX5, PREPL, PRICKLE1, PRICKLE2, PRKAA2, PRKAB2, PRKACB, PRKAG2, PRKAR1A, PRKAR1B, PRKAR2B, PRKCB, PRKCE, PRKD1, PRMT8, PRNP, PRPF3, PRPF6, PRPS2, PRPSAP1, PRPSAP2, PRRT2, PRSS3, PRUNE2, PRXL2A, PSD3, PSIP1, PSMA6, PSMB7, PSMD11, PSMD12, PSMD14, PSMD2, PSMD4, PSMD7, PSMD8, PSME3, PSME4, PTDSS1, PTGR3, PTK2, PTK2B, PTOV1, PTP4A1, PTPN11, PTPN3, PTPN4, PTPN5, PTPRA, PTPRC, PTPRD, PTPRF, PTPRG, PTPRK, PTPRN, PTPRN2, PTPRR, PTPRS, PTPRT, PTPRZ1, PTS, PUF60, PUM1, PURG, PWP1, PXDN, PXK, PXYLP1, QDPR, QTRT1, R3HDM1, R3HDM2, RAB11FIP3, RAB11FIP4, RAB15, RAB18, RAB1A, RAB22A, RAB24, RAB26, RAB2A, RAB30, RAB3A, RAB3C, RAB40B, RAB4A, RAB6A, RAB6B, RAB7A, RAB9B, RABAC1, RABL2B, RAD21, RAD50, RAD51C, RALBP1, RALGDS, RALGPS1, RALYL, RAN, RANBP6, RAP1GAP, RAP1GAP2, RAP1GDS1, RAP2A, RAPGEF2, RAPGEF4, RAPGEF5, RAPGEFL1, RASA2, RASD2, RASGEF1A, RASGRF1, RASGRF2, RASGRP1, RBBP4, RBBP8, RBFOX1, RBFOX2, RBFOX3, RBM48, RBPJ, RBSN, RCAN1, RCAN2, RCSD1, RDH11, REEP1, REEP2, REEP5, REPS1, REPS2, RETREG1, REV3L, RGS11, RGS2, RGS4, RGS6, RGS7, RGS7BP, RHBDD2, RHBDF2, RHBDL3, RHEB, RHOBTB3, RHPN1, RIC3, RIMBP2, RIMKLA, RIMS1, RIMS2, RIMS3, RIPPLY2, RLIG1, RMDN3, RNASET2, RNF103, RNF11, RNF144A, RNF146, RNF157, RNF170, RNF175, RNF180, RNF19A, RNF20, RNF24, RNF34, RNFT2, ROBO2, ROCK2, ROGDI, RORA, RORB, RPE, RPGRIP1L, RPH3A, RPL22, RPL38, RPS6KA2, RPS6KA6, RPS6KL1, RRN3, RSL24D1, RSPO2, RTF1, RTL6, RTL8C, RTN1, RTN3, RTN4, RTRAF, RUFY3, RUNDC3A, RUNDC3B, RUNX1T1, RUSC1, RUSC2, RUVBL2, RXFP1, RYR2, RYR3, SACS, SAE1, SAMM50, SANBR, SAP18, SAR1A, SARAF, SAT1, SATB2, SBDS, SBNO1, SC5D, SCAI, SCAMP1, SCAMP5, SCARB2, SCCPDH, SCD5, SCG2, SCG3, SCG5, SCHIP1, SCN1A, SCN1B, SCN2A, SCN2B, SCN3A, SCN3B, SCN8A, SCOC, SCRN3, SDAD1, SDHA, SDHD, SEC11C, SEC14L5, SEC23A, SEC31A, SEC61G, SECISBP2L, SEL1L3, SELENOI, SELENOK, SELENOW, SEMA5B, SEMA6D, SENP7, SERBP1, SERGEF, SERINC1, SERINC3, SERP2, SERPINI1, SESTD1, SETBP1, SEZ6L, SEZ6L2, SFMBT2, SGCB, SGCE, SGIP1, SGPP1, SGSM1, SGTB, SH3BGRL2, SH3GL2, SH3GL3, SHANK2, SHANK3, SHC2, SHC3, SHISA7, SHISA9, SIAE, SIPA1L1, SIRPA, SIRT2, SIRT3, SIRT5, SKIC3, SKP1, SLC12A2, SLC12A5, SLC16A7, SLC17A7, SLC1A1, SLC1A2, SLC1A3, SLC22A17, SLC24A2, SLC25A12, SLC25A14, SLC25A27, SLC25A3, SLC25A36, SLC25A4, SLC25A46, SLC25A5, SLC2A11, SLC2A13, SLC2A5, SLC30A3, SLC30A9, SLC35A1, SLC35B1, SLC35F1, SLC35F3, SLC36A1, SLC36A4, SLC37A3, SLC38A1, SLC38A6, SLC39A10, SLC44A1, SLC44A5, SLC4A10, SLC4A3, SLC4A8, SLC5A3, SLC60A1, SLC6A15, SLC6A17, SLC7A1, SLC7A14, SLC8A2, SLC9A7, SLC9B2, SLCO3A1, SLF1, SLIT2, SLITRK1, SLITRK4, SLITRK5, SMARCA5, SMARCD3, SMARCE1, SMC6, SMDT1, SMG7, SMIM13, SMIM17, SMIM19, SMIM26, SMIM29, SMIM43, SNAP25, SNAP91, SNAPC3, SNCA, SNCB, SNPH, SNRPD1, SNRPE, SNRPF, SNTB2, SNTG1, SNU13, SNX10, SNX14, SNX3, SNX4, SNX9, SOBP, SOCS4, SOCS5, SOD1, SOHLH1, SON, SORBS1, SORBS2, SORCS1, SOS1, SOX5, SPAG1, SPAG16, SPAG7, SPARCL1, SPATA7, SPEF2, SPEG, SPIN3, SPIRE1, SPOCK1, SPOCK2, SPOP, SPP1, SPTAN1, SPTBN1, SPTBN2, SPTBN4, SPTLC1, SPTSSB, SRCIN1, SREK1, SRGAP2, SRGAP2B, SRGAP3, SRP14, SRP19, SRP72, SRP9, SRPK1, SRPK2, SRRM3, SRRM4, SS18L1, SSRP1, SSU72, SSX2IP, ST6GAL1, ST6GAL2, ST7, ST8SIA1, ST8SIA3, STARD4, STAT4, STAU2, STK36, STK39, STMN1, STMN2, STMN3, STMN4, STOX2, STRAP, STRN, STS, STX1A, STX1B, STX2, STX3, STXBP1, STXBP5, STXBP5L, SUB1, SUCLA2, SUGP1, SUGP2, SULT4A1, SUMO1, SUMO2, SUN1, SUPV3L1, SUSD4, SV2A, SV2B, SVIP, SYAP1, SYBU, SYCE1, SYCP2, SYN1, SYN2, SYN3, SYNE1, SYNGR1, SYNGR3, SYNJ1, SYNJ2, SYNJ2BP, SYNM, SYNPO2, SYNPR, SYP, SYT1, SYT11, SYT13, SYT14, SYT16, SYT4, SYT5, SYT7, SYTL2, TACC2, TADA1, TAF9, TAFA5, TAGLN3, TAL1, TAOK3, TARBP1, TBC1D23, TBC1D24, TBC1D30, TBC1D32, TBCA, TBR1, TCEAL1, TCEAL2, TCEAL4, TCEAL5, TCEAL6, TCEAL7, TCEAL8, TCEAL9, TCERG1, TCF4, TCP1, TDP2, TDRP, TEAD1, TENM1, TENM2, TENM4, TENT2, TERF2, TERF2IP, TESPA1, TEX2, TFDP1, THOC7, THSD7A, THUMPD3, THY1, THYN1, TIMM17A, TIMM21, TIMM23, TIMM8B, TIMMDC1, TIPRL, TJP1, TLE2, TLE5, TLK1, TMED8, TMEFF2, TMEM106C, TMEM126B, TMEM130, TMEM132B, TMEM135, TMEM145, TMEM14A, TMEM14B, TMEM151B, TMEM160, TMEM170B, TMEM178A, TMEM178B, TMEM181, TMEM184B, TMEM205, TMEM230, TMEM232, TMEM242, TMEM25, TMEM35A, TMEM38A, TMEM59, TMEM59L, TMEM67, TMEM70, TMEM8B, TMEM9, TMEM9B, TMOD1, TMOD2, TMSB4X, TMTC3, TMX4, TNFRSF21, TNIK, TNKS, TNRC6A, TOGARAM1, TOLLIP, TOMM20, TOMM7, TOMM70, TOP2B, TP53BP1, TPD52, TPD52L2, TPI1, TPM3, TPPP, TPRG1L, TPST1, TRAK2, TRANK1, TRAPPC2, TRAPPC6B, TRHDE, TRIB2, TRIM2, TRIM23, TRIM37, TRIM44, TRIM9, TRIQK, TRIR, TRMT9B, TRO, TRPC1, TRPC3, TRPM3, TRPM7, TRRAP, TRUB1, TSC1, TSC22D1, TSEN15, TSHZ1, TSHZ3, TSLIG1, TSNAX, TSPAN13, TSPAN3, TSPAN5, TSPAN7, TSPYL1, TSPYL4, TTBK2, TTC19, TTC33, TTC39B, TTC7B, TTC9B, TTLL11, TTLL7, TTN, TTYH1, TUBA1B, TUBA4A, TUBA8, TUBB, TUBB2A, TUBB3, TUBB4A, TUBE1, TUBG1, TUBG2, TUBGCP3, TUSC3, TXN, TXNL4A, TYRO3, TYW3, UBA6, UBA7, UBE2B, UBE2D1, UBE2D2, UBE2E3, UBE2O, UBE2Q2, UBE2QL1, UBE2V2, UBE3A, UBE3B, UBE3C, UBE4B, UBL3, UBR1, UBR3, UBR4, UCHL1, UCHL5, UNC13A, UNC13B, UNC13C, UNC5A, UNC5C, UNC5D, UNC79, UNC80, UPF3A, UPP1, UQCR10, UQCR11, UQCRB, UQCRC1, UQCRH, URI1, UROS, USP11, USP22, USP31, USP33, USP45, USP46, USP47, USP49, USP53, USP9Y, UTP23, VAMP2, VAPA, VAV3, VDAC1, VDAC3, VEZT, VIPR1, VMA21, VPS13A, VPS50, VSIR, VSNL1, VSTM2A, VSTM2B, VTI1B, VWA5B2, VXN, WASF1, WASF3, WDR17, WDR19, WDR47, WDR7, WDR82, WIPF2, WNK1, WNK2, WSCD2, WWC3, XAF1, XKR4, XKR6, XPR1, XRCC6, YARS1, YEATS2, YIPF3, YIPF5, YLPM1, YPEL4, YPEL5, YWHAB, YWHAG, YWHAH, YWHAQ, YWHAZ, ZBED11, ZBTB11, ZBTB16, ZBTB18, ZBTB21, ZBTB35, ZBTB38, ZBTB41, ZC2HC1A, ZC3H13, ZC3H15, ZC3H8, ZCCHC17, ZCRB1, ZDBF2, ZDHHC11, ZDHHC11B, ZDHHC22, ZDHHC23, ZEB1, ZFHX2, ZFP36L1, ZFP36L2, ZFR, ZFR2, ZFYVE16, ZFYVE21, ZFYVE28, ZHX1, ZHX3, ZMAT4, ZMIZ1, ZMYM4, ZNF138, ZNF146, ZNF25, ZNF273, ZNF32, ZNF365, ZNF385B, ZNF385D, ZNF441, ZNF451, ZNF510, ZNF519, ZNF532, ZNF540, ZNF587, ZNF605, ZNF667, ZNF692, ZNF704, ZNF710, ZNF770, ZNF814, ZNF827, ZRANB1, ZSCAN18, ZYG11B, ZZZ3

Column: 40246_2021_368_MOESM3_ESM.xlsx-top_10_fc_acc-Supplementary_Table_4H_List_of_top_10_fold_change_genes_in_non-neuronal_from_3_significant_clusters_across_brain_region
Caption: We have used single-cell RNAseq data from **3**  Additional file 3. Supplementary Tables - 4, 10, 13, 14, 17, 18, 19
Genes (9): ARHGAP5, CELF2, CHL1, CLDND1, DOCK5, DTNA, GLUL, KANK1, NEBL

Column: 40246_2021_368_MOESM3_ESM.xlsx-top_10_fc_acc-Unnamed_1
Caption: We have used single-cell RNAseq data from **3**  Additional file 3. Supplementary Tables - 4, 10, 13, 14, 17, 18, 19
Genes (10): ARHGAP5, CELF2, CHL1, CLDND1, DOCK5, DTNA, FRYL, GLUL, MTUS1, NEBL

Column: 40246_2021_368_MOESM3_ESM.xlsx-top_10_fc_acc-Unnamed_2
Caption: We have used single-cell RNAseq data from **3**  Additional file 3. Supplementary Tables - 4, 10, 13, 14, 17, 18, 19
Genes (9): ARHGAP21, CHL1, CLDND1, DIP2C, DTNA, ITSN1, NEBL, PRUNE2, SIK3

Column: 40246_2021_368_MOESM3_ESM.xlsx-top_10_fc_mtg-Supplementary_Table_4I_List_of_top_10_fold_change_genes_in_non-neuronal_from_3_significant_clusters_across_brain_region
Caption: We have used single-cell RNAseq data from **3**  Additional file 3. Supplementary Tables - 4, 10, 13, 14, 17, 18, 19
Genes (9): ARHGAP21, ARHGAP5, CELF2, CLDND1, DOCK5, DTNA, GLUL, MTUS1, NEBL

Column: 40246_2021_368_MOESM3_ESM.xlsx-top_10_fc_mtg-Unnamed_1
Caption: We have used single-cell RNAseq data from **3**  Additional file 3. Supplementary Tables - 4, 10, 13, 14, 17, 18, 19
Genes (10): CELF2, CHL1, CLDND1, DOCK5, DTNA, FRYL, GLUL, MTUS1, NEBL, TCF12

Column: 40246_2021_368_MOESM3_ESM.xlsx-top_10_fc_mtg-Unnamed_2
Caption: We have used single-cell RNAseq data from **3**  Additional file 3. Supplementary Tables - 4, 10, 13, 14, 17, 18, 19
Genes (8): ARHGAP5, ARHGEF4, CHL1, DTNA, ITSN1, NEBL, PRUNE2, TANC2

Column: 40246_2021_368_MOESM3_ESM.xlsx-top_10_fc_visp-Supplementary_Table_4J_List_of_top_10_fold_change_genes_in_non-neuronal_from_3_significant_clusters_across_brain_region
Caption: We have used single-cell RNAseq data from **3**  Additional file 3. Supplementary Tables - 4, 10, 13, 14, 17, 18, 19
Genes (9): CELF2, CHL1, CLDND1, DOCK5, DTNA, FRYL, GLUL, MTUS1, NEBL

Column: 40246_2021_368_MOESM3_ESM.xlsx-top_10_fc_visp-Unnamed_1
Caption: We have used single-cell RNAseq data from **3**  Additional file 3. Supplementary Tables - 4, 10, 13, 14, 17, 18, 19
Genes (9): CELF2, CHN2, CLDND1, DTNA, GLUL, KANK1, PLXNB1, PRUNE2, TANC2

Column: 40246_2021_368_MOESM3_ESM.xlsx-top_10_fc_visp-Unnamed_2
Caption: We have used single-cell RNAseq data from **3**  Additional file 3. Supplementary Tables - 4, 10, 13, 14, 17, 18, 19
Genes (9): ARHGAP5, CHL1, CLDND1, DIP2C, DTNA, FRYL, ITSN1, NEBL, PRUNE2

Column: 40246_2021_368_MOESM3_ESM.xlsx-genelist-Supplementary_Table_10A_List_of_fmRI_epilepsy_and_ID_LOF_genes
Caption: We have used single-cell RNAseq data from **3**  Additional file 3. Supplementary Tables - 4, 10, 13, 14, 17, 18, 19
Genes (79): ACO2, ACTB, ALX4, ANKRD11, ANO3, AP4B1, ARHGEF9, ASXL1, ATP1A3, ATP2B3, BRAF, CACNA1A, CACNA1C, CASK, CCND2, CHD2, CHD7, COL4A1, CREBBP, CTNNB1, CUL4B, DARS2, DEAF1, DYNC1H1, DYRK1A, EEF1A2, FGFR2, FHL1, FOXG1, GLI2, GNAO1, GRHL3, GRIN1, GRIN2B, HMBS, IQSEC2, KAT6B, KCNC3, KCNQ2, KCTD7, KMT2A, LDLR, LINS1, MAP2K1, MECP2, MEF2C, NALCN, NDUFA1, NDUFAF2, NDUFB3, NGLY1, NOTCH1, PACS1, PANK2, PKD1, PLP1, POMC, PPT1, PRNP, RARS2, RNF213, SCN1A, SCN2A, SCN3A, SMAD2, SMC1A, SPAST, STXBP1, SYNGAP1, TBCE, TBX19, TCTN2, TPP1, TUBA1A, TUBB4A, UBE3A, WAC, WDR45, ZNF335

Column: 40246_2021_368_MOESM3_ESM.xlsx-genelist-Unnamed_1
Caption: We have used single-cell RNAseq data from **3**  Additional file 3. Supplementary Tables - 4, 10, 13, 14, 17, 18, 19
Genes (832): AAK1, ABCA2, ABCA3, ABCG1, ABR, ACLY, ACO2, ACTB, ADAP1, ADARB1, ADCY1, ADCY5, ADD1, ADGRB1, ADGRB2, ADGRL1, ADGRL3, ADNP, AFF3, AFF4, AGAP1, AGAP2, AGAP3, AGO1, AGO2, AGPAT3, AGRN, AGTPBP1, AHDC1, AJM1, AKAP6, AKAP9, AKT3, ALDOA, ALDOC, ALS2, AMPH, ANAPC1, ANK1, ANK2, ANK3, ANKRD11, ANKRD17, ANKRD52, AP1B1, AP2A1, AP2A2, AP2B1, AP3D1, APBA1, APBB1, APC, APC2, APLP1, APOE, APP, ARAP2, AREL1, ARF3, ARFGEF1, ARFGEF3, ARHGAP20, ARHGAP21, ARHGAP23, ARHGAP32, ARHGAP33, ARHGAP35, ARHGAP39, ARHGAP44, ARHGEF11, ARHGEF12, ARHGEF17, ARHGEF2, ARHGEF4, ARHGEF7, ARID1A, ARID1B, ARID2, ARNT2, ARPP21, ARRB1, ARVCF, ASH1L, ASIC2, ASPNAT, ATF7IP, ATG2A, ATG2B, ATG9A, ATMIN, ATN1, ATP13A2, ATP1A1, ATP1A2, ATP1A3, ATP1B1, ATP2A2, ATP2B2, ATP2B4, ATP5F1A, ATP5F1B, ATP6V0A1, ATP6V0D1, ATP6V1B2, ATP9A, ATXN1, AUTS2, B3GAT1, BAG6, BAP1, BAZ2A, BCAN, BCL9L, BCR, BIRC6, BLTP1, BLTP2, BLTP3B, BMPR2, BPTF, BRD4, BRINP2, BRSK1, BRSK2, BSN, C2CD2L, CABIN1, CACNA1A, CACNA1B, CACNA1E, CACNA1G, CACNA1I, CACNB1, CACNB3, CADPS, CALM1, CALM3, CAMK2A, CAMK2B, CAMK2N1, CAMKK2, CAMSAP1, CAMSAP2, CAMTA1, CAMTA2, CAND1, CASKIN1, CBX6, CCSER2, CDC42BPA, CDC42BPB, CDK16, CDK17, CDK5R1, CDK5R2, CDKL5, CELF5, CELSR2, CELSR3, CEP170B, CHD3, CHD4, CHD5, CHD6, CHD8, CHN1, CHN2, CHST2, CIC, CIT, CKAP5, CKB, CLASP1, CLASP2, CLCN3, CLEC16A, CLIP3, CLSTN1, CLTC, CNP, COBL, COPG1, CPE, CPLX1, CPLX2, CPT1C, CREBBP, CRMP1, CRTC1, CTBP1, CTNNB1, CTNND2, CUL9, CUX1, CUX2, CYFIP2, DAB2IP, DAGLA, DAPK1, DCAF6, DCLK1, DCTN1, DDN, DDX24, DENND5A, DGCR2, DGKZ, DHX30, DICER1, DIDO1, DIP2A, DIP2B, DIP2C, DIRAS2, DISP2, DLC1, DLG2, DLG4, DLG5, DLGAP1, DLGAP2, DLGAP3, DLGAP4, DMTN, DMWD, DMXL2, DNAJC6, DNM1, DOCK3, DOCK4, DOCK9, DOP1A, DOP1B, DOT1L, DPP8, DPYSL2, DSCAM, DSCAML1, DST, DTNA, DTX1, DUSP8, DYNC1H1, DZANK1, EEF1A2, EEF2, EGR1, EHMT1, EHMT2, EIF4G1, EIF4G2, EIF4G3, ELFN2, ELMO2, EMC1, EML2, ENC1, EP300, EP400, EPB41L1, EPHA4, EPN1, EXTL3, FAM120A, FAM171B, FAM91A1, FASN, FAT1, FAT2, FAT3, FAT4, FBXL16, FBXL19, FBXO41, FCHO1, FHIP1B, FKBP8, FOXK2, FOXO3, FRMPD4, FRY, FSCN1, FYN, GABBR1, GABBR2, GARNL3, GAS7, GBF1, GCN1, GIT1, GLUL, GNAL, GNAO1, GNAS, GNAZ, GNB1, GPAM, GPM6A, GPR158, GPR162, GPRIN1, GRAMD1B, GRIK3, GRIK5, GRIN1, GRIN2A, GRIN2B, GRK2, GRM4, GRM5, GSK3B, GTF3C1, GTF3C2, HCFC1, HCN2, HDAC4, HDAC5, HDLBP, HEATR5B, HERC1, HERC2, HIPK1, HIPK2, HIPK3, HIVEP1, HIVEP2, HIVEP3, HK1, HMGXB3, HNRNPUL1, HSP90AB1, HTT, HUWE1, ICE1, IDS, IGSF9B, INPP4A, INTS1, IPO13, IPO4, IPO5, IQSEC2, IQSEC3, IRF2BPL, IRS2, ITPR1, ITSN1, JAK1, JPH3, JPH4, KALRN, KAT6A, KCNA2, KCNB1, KCNC3, KCND2, KCNH1, KCNH3, KCNH7, KCNMA1, KCNQ2, KCNQ3, KCNT1, KDM4B, KDM5C, KDM6B, KIAA1549L, KIF1A, KIF1B, KIF21A, KIF21B, KIF3C, KIF5A, KIF5C, KIFC2, KLC1, KLHL22, KMT2A, KMT2C, KMT2E, KNDC1, LARGE1, LARS2, LHFPL4, LINGO1, LLGL1, LMTK1, LMTK2, LMTK3, LPIN2, LRP1, LRP3, LRP8, LRRC41, LRRC4B, LRRC7, LRRC8B, LRRN2, LYNX1, LZTS3, MACF1, MADD, MAGED1, MAGI2, MAN2A2, MAP1A, MAP1B, MAP2, MAP3K12, MAP4, MAP4K4, MAP7D1, MAPK1, MAPK4, MAPK8IP1, MAPK8IP3, MAPKBP1, MARF1, MAST1, MAST2, MAST4, MAZ, MBD5, MBP, MED13, MED13L, MED14, MED16, MEF2D, MFHAS1, MGAT5B, MIB1, MICAL2, MINK1, MMP24, MON2, MPRIP, MRTFB, MTCL1, MTCL2, MTMR4, MTOR, MTSS2, MYCBP2, MYH10, MYO10, MYO16, MYO18A, MYO5A, MYT1L, NACAD, NAV1, NAV2, NAV3, NBEA, NCAM1, NCAN, NCDN, NCKAP1, NCOA1, NCOA2, NCOA6, NCOR1, NCOR2, NCS1, NDRG2, NDRG4, NDST1, NEDD4, NEURL1, NEURL4, NF1, NFIC, NFIX, NGEF, NHSL1, NISCH, NLGN2, NLGN3, NOMO2, NPAS2, NPTXR, NR2F1, NRGN, NRIP1, NRXN1, NRXN2, NRXN3, NSD1, NSF, NSMF, NTRK2, NTRK3, NUP98, NWD1, OGDH, OLFM1, OXR1, PACS1, PACS2, PAK6, PCDH1, PCDH10, PCDH7, PCDH9, PCDHA4, PCDHAC2, PCDHGA12, PCDHGC3, PCLO, PCNX1, PCNX2, PCNX3, PDE2A, PDE4B, PDE4DIP, PDE8B, PDS5B, PDZD2, PDZD8, PEG3, PER1, PFKM, PGM2L1, PHACTR1, PHF12, PHF20, PHLDB1, PHYHIP, PI4KA, PIGQ, PIKFYVE, PINK1, PIP5K1C, PITPNM1, PITPNM2, PJA2, PKD1, PKP4, PLCB1, PLCH2, PLD3, PLEC, PLP1, PLPPR4, PLXNA1, PLXNA2, PLXNA4, PLXNB1, PLXND1, POLR2A, PPARGC1A, PPFIA3, PPM1E, PPP1R37, PPP1R9B, PPP2R1A, PPP2R2C, PPP2R5B, PPP3CA, PPP6R1, PPP6R2, PREX1, PREX2, PRICKLE2, PRKACB, PRKCB, PRKCE, PRKCG, PRPF8, PRR12, PRRC2A, PRRC2B, PRRC2C, PSAP, PSD, PTCH1, PTEN, PTK2, PTK2B, PTPN11, PTPN5, PTPRD, PTPRF, PTPRG, PTPRJ, PTPRN2, PTPRS, PTPRT, PUM1, PUM2, QKI, R3HDM1, R3HDM2, RALGAPA1, RALGAPB, RALGDS, RAP1GAP, RAP1GAP2, RAPGEF1, RAPGEF2, RAPGEF4, RAPGEFL1, RASGRF1, RASGRP1, RC3H1, RC3H2, RELN, RERE, REV3L, RGS7BP, RHOB, RHOBTB2, RIMBP2, RIPOR1, RPH3A, RPRD2, RPTOR, RTN1, RTN3, RTN4, RTN4R, RUBCN, RUSC1, RUSC2, RYR2, SALL2, SAMD4B, SAP130, SASH1, SBF1, SCAF1, SCAP, SCD, SCN2A, SCN8A, SEC14L1, SEC16A, SEC23A, SECISBP2L, SETD5, SETX, SEZ6L2, SGIP1, SGSM2, SH3BP4, SHANK1, SHANK2, SHANK3, SIPA1L1, SIPA1L2, SIPA1L3, SKI, SLC12A5, SLC12A6, SLC17A7, SLC1A2, SLC22A17, SLC24A2, SLC25A23, SLC4A3, SLC4A4, SLC4A8, SLC6A1, SLC6A17, SLC8A1, SLC8A2, SLITRK5, SMARCA2, SMARCA4, SMARCC2, SMG1, SMPD3, SNAP25, SNAP91, SNPH, SOBP, SON, SORBS2, SORL1, SORT1, SPAG9, SPARCL1, SPEG, SPEN, SPHKAP, SPIRE1, SPRED1, SPRN, SPTAN1, SPTB, SPTBN1, SPTBN2, SRCIN1, SREBF2, SRGAP3, SRRM2, STK25, STOX2, STRN4, STXBP1, STXBP5, SUPT6H, SV2A, SV2B, SYMPK, SYN1, SYNE1, SYNGAP1, SYNGR1, SYNJ1, SYNPO, SYT1, SYT7, TANC2, TAOK1, TAOK2, TBC1D9, TBC1D9B, TCAF1, TCF20, TCF25, TCF4, TEF, TENM2, TENM4, THRA, TIAM1, TLE3, TLN2, TMEM132A, TMEM151A, TMEM151B, TMEM63B, TMEM8B, TMOD2, TNIK, TNK2, TNKS, TNPO2, TNRC18, TNRC6B, TNS3, TOGARAM1, TPPP, TRAK1, TRAK2, TRAPPC10, TRIL, TRIM2, TRIM3, TRIM32, TRIM37, TRIM9, TRIO, TRIP12, TRO, TRPC4AP, TRPM3, TRRAP, TSC2, TSC22D1, TSHZ1, TSPAN7, TSPOAP1, TSPYL4, TTBK1, TTBK2, TTC3, TTC7B, TTLL7, TTYH1, TTYH3, TUBB3, TUBB4A, TULP4, UBA1, UBAP2L, UBE2O, UBE3B, UBE3C, UBQLN1, UBQLN2, UBR3, UBR5, ULK1, ULK2, UNC13A, UNC13C, UNC5A, UQCRC1, USF3, USP22, USP32, USP34, USP5, USP9X, VAMP2, VPS13D, VPS41, WASF1, WDFY3, WDR13, WDR6, WNK1, WNK2, WWC1, XPO6, XPO7, YWHAG, ZBTB18, ZC3H4, ZC3H7B, ZCCHC14, ZEB2, ZER1, ZFHX2, ZFR, ZFYVE1, ZHX3, ZMIZ1, ZMIZ2, ZNF106, ZNF365, ZNF462, ZNF521, ZNF536, ZNF704, ZNF827, ZNFX1, ZSWIM8, ZYG11B
